Paper: PMC7181744
Source: Rummagene, which extracts columns of genes from supplementary tables. Genes are given as human symbols even where the study used another organism, and not in the table's order.

Column: 41467_2020_15941_MOESM3_ESM.xlsx-Figure_2D-Unnamed_0; 41467_2020_15941_MOESM3_ESM.xlsx-Figure_S2E-Unnamed_0; 41467_2020_15941_MOESM3_ESM.xlsx-Figure_S2F-Unnamed_0; 41467_2020_15941_MOESM3_ESM.xlsx-Figure_S2K-Unnamed_0
Genes (7): HES1 HES2 GAPDH HEY2 ASCL1 HEY1 HES5
